Paper: PMC11251810
Source: Rummagene, which extracts columns of genes from supplementary tables. Genes are given as human symbols even where the study used another organism, and not in the table's order.

Column: jvms-86-737-s001.pdf-0-Gene_name
Genes (7): APCDD1, AXIN2, CCND2, FZD2, HPRT1, SFRP2, WNT16

Column: jvms-86-737-s001.pdf-3-ENSCAFG00000032328
Genes (64): ELAPOR1, EPHB6, FABP2, FBN3, FZD2, GALNTL6, GAS2L1, GCNT1, GDPD2, GPNMB, HEPH, HHATL, HIP1, HK2, HRH4, HSD17B14, HSPB6, IER5L, IGF2BP2, IL1R2, INHBA, ITGA2B, JCHAIN, KIF21A, KLHL32, L3MBTL3, MARCHF2, MEFV, MET, MLXIPL, MMP1, MMP12, MMP8, MYLK3, MYO1A, NPNT, P2RY2, PCBP4, PDCD1LG2, PDGFD, PDLIM1, PKHD1L1, PLPP1, PLPP4, PLXDC1, PLXNB3, PON3, PRG3, PRXL2B, PTX3, RAD9B, RAG1, RAVER2, RD3L, RXFP1, S1PR1, SCAMP5, SERINC2, SERPINB10, SFRP2, SHE, SIN3B, SLC16A14, SLC22A16

Column: jvms-86-737-s001.pdf-4-SLC30A8
Genes (23): SLC35D3, SLC38A4, SORL1, SPP1, STXBP5L, SYT1, TAGLN, TBC1D16, TBC1D30, TENM2, TGM5, TLR8, TREM2, TRHDE, TRPM1, TSPOAP1, TTN, USP2, USP35, VPREB1, WDR87, WNT16, ZNF385B
